Paper: PMC4269593
Gene lists read by software from the paper's tables and supplementary files (Rummagene). Names were converted to human gene symbols, whatever the organism studied; row order is not kept.

Column: jvs-15-511.pdf-1-Unnamed_1
Genes (8): ACTG1, ALDOC, FGA, HNRNPH3, ILK, LMNA, PDLIM1, TPI1
